Source: Rummagene, which extracts columns of genes from supplementary tables. Genes are given as human symbols even where the study used another organism, and not in the table's order.

Genes (6): PC, SOD2, CAT, ATP8A2, COX5A, ROS1
Column: 40104_2025_1309_MOESM1_ESM.docx-1-Kits

Paper: PMC12706901
